Gene lists read by software from the paper's tables and supplementary files (Rummagene). Names were converted to human gene symbols, whatever the organism studied; row order is not kept.

Genes (145): ABCC2, ABCG5, AKAP13, AMIGO2, ANKRD45, ARL3, ATP2B4, AXIN2, BANF2, BPI, C1QL1, CABLES1, CCDC152, CCL28, CCNJL, CCR7, CD58, CD9, CELSR1, CFAP65, CIART, CLCN1, CPEB4, CRYL1, DKK4, DNM3, DPYSL3, EMP3, ENPP2, ESRRG, F12, FAM124B, FAM13A, FAM89A, FOXA2, FOXK1, FOXP4, FXYD7, GAP43, GAREM2, GATA4, GDF1, GDF5, GDF7, GLT1D1, GNA11, GPR155, H1-3, H2AC13, H4C13, HMGA2, HOXA3, HOXB2, IGF1R, IL12RB2, IL1A, IL21R, INPP4B, IRAK3, IRF2, ITGAM, KANK4, KCNE4, KCNH2, KCNK2, LAMP5, LDLRAD4, LHX9, LIPE, LOXL1, LRRC34, LTK, LY75, MCF2L, MEF2C, MEIS1, MGRN1, MICAL3, MPP2, MYO7A, NAGS, NKX2-8, NKX6-2, NR5A2, NRN1, OTX1, PAPLN, PDE4D, PDX1, PGLYRP2, PITX1, PKD2L2, PLCH1, PLTP, PM20D1, PRDM1, PRDM16, PROC, PROCA1, PTGER4, PTGS2, PTK2B, RALGPS2, RCN3, RFX8, RGS10, RIN2, RNF135, RNF144A, RTN4RL1, RUNX1, RUSC1, SCT, SH3PXD2A, SHH, SLC16A1, SLC23A2, SLC2A9, SLC7A8, SLC9C2, SMIM3, SNCA, SNX29, SPIB, SPSB4, SRI, STC2, TBX2, TFAP2A, TFIP11, TFR2, TGM6, TNFSF4, TNS3, TRABD2A, TRIM31, TRIO, TTBK1, TUBGCP3, VMO1, WFDC3, WIPF3, ZNF608, ZSWIM1, ZZEF1
Column: mmc6.xlsx-6_Gene_analysis-Gene; mmc5.xlsx-5_Differentially_methylated_Cp-gene
Caption: Supplementary Table S6

Paper: PMC10333440
